Paper: PMC12181601
Source: Rummagene, which extracts columns of genes from supplementary tables. Genes are given as human symbols even where the study used another organism, and not in the table's order.

Column: 11357_2024_1474_MOESM1_ESM.docx-0-Alternative_Name; 11357_2024_1474_MOESM1_ESM.docx-1-Biomarkers; 11357_2024_1474_MOESM1_ESM.docx-2-Biomarkers; 11357_2024_1474_MOESM1_ESM.docx-3-Biomarkers; 11357_2024_1474_MOESM1_ESM.docx-4-Biomarkers; and 3 more
Genes (23): MPO STC1 CCL2 SERPINE1 ICAM1 CCL5 MMP7 GDF15 MMP1 MMP9 SOST CXCL8 TNFSF10 MMP2 CCL17 ADAMTS13 IL7 SPP1 IL6 TNFRSF1A VEGFA IL15 TNFRSF1B
